Paper: PMC5590190
Source: Rummagene, which extracts columns of genes from supplementary tables. Genes are given as human symbols even where the study used another organism, and not in the table's order.

Column: 13046_2017_591_MOESM13_ESM.xls-Sheet1-Unnamed_1
Caption: cases, 17 genes were identified to have the multiple types of variants (Additional file **13**)  The spectrum of DNA alternations in non-small-cell lung cancer. (XLS 25 kb)
Genes (15): ALK, ATM, CDK12, AMER1, ADAM29, ABL1, ARID2, CDKN2A, ARID1A, EGFR, ATRX, ADGRA2, ERBB2, BRAF, KRAS

Column: 13046_2017_591_MOESM4_ESM.xlsx-Sheet1-Unnamed_0
Caption: pool of 16,198 individually synthesized 5′-biotinylated 120 bp DNA oligonucleotides (Integrated DNA Technology), cover **4**  The gene list of targeted NGS platform. (XLSX 12 kb)
Genes (30): ALK, AMER1, AXIN1, ABL2, ARFRP1, ASXL1, ATM, ARID2, BCL2, AXL, AKT1, BCL2L1, ATRX, ARID1B, ARID1A, ABL1, ARAF, ACVR1B, AURKB, ATR, BAP1, AR, AKT3, ACVR2A, AKT2, APC, ADAM29, MYB, BARD1, AURKA

Column: 13046_2017_591_MOESM4_ESM.xlsx-Sheet1-Unnamed_1
Caption: pool of 16,198 individually synthesized 5′-biotinylated 120 bp DNA oligonucleotides (Integrated DNA Technology), cover **4**  The gene list of targeted NGS platform. (XLSX 12 kb)
Genes (31): BRD4, BLM, CCND3, BMX, BCOR, CCNE1, EMSY, CDK12, CBL, CD79B, CCND2, BTK, CDH1, BTG1, BCL6, BRIP1, BRCA1, BCORL1, CBFB, CARD11, CD274, CD79A, BCR, BIRC5, BRAF, CCND1, BRCA2, CDC73, BLK, NOTCH2, BCL2L2

Column: 13046_2017_591_MOESM4_ESM.xlsx-Sheet1-Unnamed_2
Caption: pool of 16,198 individually synthesized 5′-biotinylated 120 bp DNA oligonucleotides (Integrated DNA Technology), cover **4**  The gene list of targeted NGS platform. (XLSX 12 kb)
Genes (31): CDK4, CDKN1A, CHEK1, CREBBP, CDKN1B, CIC, CRKL, CDKN2C, DDR1, BRAF, DAXX, CHD2, CRLF2, CDKN2A, CYLD, CTNNA1, NTRK1, CHEK2, CDK6, CDKN2B, CSNK1A1, CXCR4, CUL3, CSK, CEBPA, CDK8, CTCF, CSF1R, CHD4, CTNNB1, CRBN

Column: 13046_2017_591_MOESM4_ESM.xlsx-Sheet1-Unnamed_3
Caption: pool of 16,198 individually synthesized 5′-biotinylated 120 bp DNA oligonucleotides (Integrated DNA Technology), cover **4**  The gene list of targeted NGS platform. (XLSX 12 kb)
Genes (31): EGFR, EPHB1, DNMT3A, DICER1, DOT1L, EP300, ERRFI1, EPHA2, FANCG, ERBB3, BRCA1, FANCE, EPHA3, EPHA7, FAM135B, FANCC, ERBB4, FANCF, ERG, EZH2, EPHA5, ERBB2, FANCD2, FANCA, ESR1, FANCL, ERCC1, TENT5C, EGF, NTRK2, DDR2

Column: 13046_2017_591_MOESM4_ESM.xlsx-Sheet1-Unnamed_4
Caption: pool of 16,198 individually synthesized 5′-biotinylated 120 bp DNA oligonucleotides (Integrated DNA Technology), cover **4**  The gene list of targeted NGS platform. (XLSX 12 kb)
Genes (31): FOXP1, FRS2, GATA2, FUBP1, FGFR4, FGF10, FLT1, FLT3, FGFR2, FAT1, GABRA6, BRCA2, FLCN, FGFR3, FH, FGR, FGF6, GATA3, FGF4, FGFR1, FYN, FAS, GATA1, FGF23, FOXL2, PDGFRA, FGF14, FLT4, FBXW7, FGF19, FGF3

Column: 13046_2017_591_MOESM4_ESM.xlsx-Sheet1-Unnamed_5
Caption: pool of 16,198 individually synthesized 5′-biotinylated 120 bp DNA oligonucleotides (Integrated DNA Technology), cover **4**  The gene list of targeted NGS platform. (XLSX 12 kb)
Genes (31): IDH1, HSP90AA1, GLI2, GRIN2A, BRD4, IL7R, H3-3A, GATA6, GSK3B, GID4, GNA11, RAF1, GNAQ, IKZF1, HCK, HNF1A, IGF2, GNA13, GLI3, IKBKE, ADGRA2, GNAS, IGF1R, GATA4, GLI1, HSD3B1, IDH2, GRM3, HGF, INHBA, HRAS

Column: 13046_2017_591_MOESM4_ESM.xlsx-Sheet1-Unnamed_6
Caption: pool of 16,198 individually synthesized 5′-biotinylated 120 bp DNA oligonucleotides (Integrated DNA Technology), cover **4**  The gene list of targeted NGS platform. (XLSX 12 kb)
Genes (31): LCK, JUN, LRP1B, KDM5A, KEAP1, KIT, IRS2, KLHL6, LYN, LMO1, KMT2A, LIMK1, IRF4, RARA, KMT2D, JAK3, JAK1, LRP1, KDM5C, INPP4B, KAT6A, KDR, ETV1, KRAS, IRF2, LZTR1, ITK, JAK2, KDM6A, KMT2C, KEL

Column: 13046_2017_591_MOESM4_ESM.xlsx-Sheet1-Unnamed_7
Caption: pool of 16,198 individually synthesized 5′-biotinylated 120 bp DNA oligonucleotides (Integrated DNA Technology), cover **4**  The gene list of targeted NGS platform. (XLSX 12 kb)
Genes (31): MAP2K1, MAGI2, MRE11, MLH1, MTOR, MEN1, NEK11, MCL1, MET, MAP2K4, RET, MST1R, MYC, MSH6, MS4A1, MYD88, MAP3K1, MPL, MUTYH, MED12, MYCL, MDM4, MITF, MAP2K2, MDM2, MSH2, ETV4, MYCN, MAP4K5, MEF2B, NF1

Column: 13046_2017_591_MOESM4_ESM.xlsx-Sheet1-Unnamed_8
Caption: pool of 16,198 individually synthesized 5′-biotinylated 120 bp DNA oligonucleotides (Integrated DNA Technology), cover **4**  The gene list of targeted NGS platform. (XLSX 12 kb)
Genes (31): NOTCH1, NKX2-1, NSD1, NUP93, ETV5, PDCD1LG2, NFKBIA, NPM1, PIK3C2B, PIK3CA, PAK3, PALB2, NTRK3, NF2, NTRK2, NRG1, PBRM1, PDGFRB, PDK1, NRAS, NFE2L2, NOTCH2, PIK3CD, PRKN, NRG3, PIK3CB, NTRK1, PAX5, NOTCH3, PDGFRA, ROS1

Column: 13046_2017_591_MOESM4_ESM.xlsx-Sheet1-Unnamed_9
Caption: pool of 16,198 individually synthesized 5′-biotinylated 120 bp DNA oligonucleotides (Integrated DNA Technology), cover **4**  The gene list of targeted NGS platform. (XLSX 12 kb)
Genes (31): PRKCI, PKD2, RARA, PIK3R1, PREX2, RAD51, PLCG2, POLE, RANBP2, PRSS8, RAF1, PTK6, PTK2, POLD1, RB1, PIK3CG, PRDM1, PRKAR1A, TMPRSS2, QKI, PLA2G1B, ETV6, PPP2R1A, PIK3R2, PTCH1, PTPN11, RAC1, PTEN, RAD50, PRKDC, PMS2

Column: 13046_2017_591_MOESM4_ESM.xlsx-Sheet1-Unnamed_10
Caption: pool of 16,198 individually synthesized 5′-biotinylated 120 bp DNA oligonucleotides (Integrated DNA Technology), cover **4**  The gene list of targeted NGS platform. (XLSX 12 kb)
Genes (31): RICTOR, SMARCB1, FGFR1, RPTOR, SNCAIP, ROCK2, MET, SDHD, SMO, SOX10, SDHA, SETD2, RNF43, SLIT2, SOCS1, ROCK1, SMAD2, SF3B1, ROS1, RUNX1, RXRA, SDHC, SMARCA4, SOX2, SDHB, RBM10, SIK1, RET, SMAD3, RUNX1T1, SMAD4

Column: 13046_2017_591_MOESM4_ESM.xlsx-Sheet1-Unnamed_11
Caption: pool of 16,198 individually synthesized 5′-biotinylated 120 bp DNA oligonucleotides (Integrated DNA Technology), cover **4**  The gene list of targeted NGS platform. (XLSX 12 kb)
Genes (31): FGFR2, TEK, TNFRSF14, TOP2A, TET2, TP53, TSC1, STAG2, SPOP, STAT4, TBX3, TCF7L2, TNK2, STK24, SOX9, TNFAIP3, SUFU, TGFBR1, SPTA1, SRC, TNFSF11, STK11, SPEN, STAT3, TIE1, TOP1, DDR2, SRMS, SYK, TAF1, TGFBR2

Column: 13046_2017_591_MOESM4_ESM.xlsx-Sheet1-Unnamed_12
Caption: pool of 16,198 individually synthesized 5′-biotinylated 120 bp DNA oligonucleotides (Integrated DNA Technology), cover **4**  The gene list of targeted NGS platform. (XLSX 12 kb)
Genes (18): U2AF1, WEE1, YES1, ZNF703, WT1, TYK2, VHL, TSC2, XPO1, XIAP, FGFR3, TSHR, ZNF217, CCN6, VEGFA, ZNF750, WEE2, ZBTB2
